Gene lists read by software from the paper's tables and supplementary files (Rummagene). Names were converted to human gene symbols, whatever the organism studied; row order is not kept.

Genes (7): WDR36, CYP1B1, MYOC, FOXC1, TBK1, NTF4, OPTN
Column: v1.xml-Table_1-Gene_Symbol

Genes (22): AFAP1, XRCC1, ZP4, ATOH7, ABCA1, ARHGEF12, SLC23A2, IL20RB, TLR4, TMCO1, ASB10, ATXN2, APOE, APEX1, GAS7, MMP1, GALC, PLXDC2, SIX6, TIMP1, EFEMP1, TXNRD2
Column: v1.xml-Table_2-Gene

Paper: PMC13580461
